Paper: PMC13811471
Gene lists read by software from the paper's tables and supplementary files (Rummagene). Names were converted to human gene symbols, whatever the organism studied; row order is not kept.

Column: mmc1.pdf-1-C1__Naïve_T; mmc2.pdf-38-C1__Naïve_T
Genes (10): CCR7, SELL, PECAM1, KLF2, KLF3, FOXP1, LEF1, ACTN1, TCF7, IL7R

Column: mmc1.pdf-1-C2__Effector_T; mmc2.pdf-38-C2__Effector_T
Genes (23): KLRB1, IL4, NKG7, GZMK, KLRG1, CD38, GZMB, CD69, GZMH, TNF, CD27, GZMM, HLA-DRA, GZMA, IFNG, GATA3, EOMES, GNLY, KLRD1, CD44, TBX21, CD28, PRF1

Column: mmc1.pdf-1-C3__Senescent_T; mmc2.pdf-38-C3__Senescent_T
Genes (31): PLA2G4A, TP53BP1, CDK6, IDI1, CXCL8, IL6, TP53, FASN, HMGCR, SQLE, ATM, ACACA, PKM, TPI1, IL1B, PFKM, GLB1, HMGCS1, H2AX, HK2, CDK4, LDHA, GAPDH, CDKN2A, PGK1, ENO1, ALDOA, GPI, CHEK2, CDKN1A, CPT1A

Column: mmc1.pdf-1-C4__Exhaustion_like_Exhausted_T; mmc2.pdf-38-C4__Exhaustion_like_Exhausted_T
Genes (7): TOX, LAG3, PDCD1, HAVCR2, CTLA4, BTLA, TIGIT
